Paper: PMC8477634
Gene lists read by software from the paper's tables and supplementary files (Rummagene). Names were converted to human gene symbols, whatever the organism studied; row order is not kept.

Column: 42452_2021_Article_4805.nxml--Failure_modes
Caption: After listing the solutions, according to step **11**  Normalized weight of solutionsC1C2C3C4C5C6C7C8C9C10C11
Genes (10): ATP5PF F10 F11 F12 F2 F3 F5 F7 F8 F9

Column: 42452_2021_Article_4805.nxml--Failure_mode
Caption: After listing the solutions, according to step **11**  Normalized weight of solutionsC1C2C3C4C5C6C7C8C9C10C11
Genes (9): ATP5PF F10 F11 F2 F3 F5 F7 F8 F9

Column: 42452_2021_Article_4805.nxml--Action_code
Caption: After listing the solutions, according to step **11**  Normalized weight of solutionsC1C2C3C4C5C6C7C8C9C10C11
Genes (12): BBS9 C12orf57 C2 C3 C4A C5 C6 C7 C9 PLAC8 SUPT20H TBL1XR1

Column: 42452_2021_Article_4805.nxml--Action
Caption: After listing the solutions, according to step **11**  Normalized weight of solutionsC1C2C3C4C5C6C7C8C9C10C11
Genes (8): C12orf57 C2 C3 C4A C5 C6 C7 C9
